Paper: PMC9892529
Source: Rummagene, which extracts columns of genes from supplementary tables. Genes are given as human symbols even where the study used another organism, and not in the table's order.

Column: 41467_2022_35663_MOESM8_ESM.txt--EnsemblID
Caption: MR analysis to evaluate the opposite direction of effect, i.e. whether transcription of the **6**  Supplementary Data 6
Genes (38): BPGM, EPAS1, LYPD6B, CYP11A1, REXO5, CPA3, NRIP3, KRT81, MS4A3, ACSL6, SCGB3A2, CCNA1, ABCG1, AKAP12, ABCA1, FCER1A, IL33R, SLC27A2, PRSS3, TEX101, SCCPDH, ENPP2, MS4A2, MYLIP, RUNX1, CCR3, CAV2, PLD3, SMPDL3A, CACNG8, IL4, CA8, GCSAML, SLC45A3, SLC12A3, SQLE, ENPP3, GATA2

Column: 41467_2022_35663_MOESM8_ESM.txt--Gene
Caption: MR analysis to evaluate the opposite direction of effect, i.e. whether transcription of the **6**  Supplementary Data 6
Genes (37): EPAS1, GCSAML, AKAP12, CAV2, ABCA1, SMPDL3A, NRIP3, MS4A3, BPGM, IL4, PLD3, MS4A2, CCR3, SLC12A3, SCCPDH, SLC27A2, SLC45A3, ENPP2, IL33R, ENPP3, KRT81, ACSL6, SQLE, SCGB3A2, FCER1A, CPA3, TEX101, CACNG8, PRSS3, CA8, CCNA1, CYP11A1, RUNX1, MYLIP, GATA2, ABCG1, LYPD6B

Column: 41467_2022_35663_MOESM9_ESM.txt--EnsemblID
Caption: genes putatively affected by TG and/or HDL-C23 and our set of 55 genes included 1**7**  Supplementary Data 7
Genes (46): GRIK5, KRT81, TEX101, IL33R, CA8, PTGER3, GATA2, SLC27A2, CAV2, EPAS1, RUNX1, CCNA1, HDC, SCGB3A2, IL4, NRIP3, TNFSF11, MS4A3, SMPDL3A, PRSS3, NTRK1, BPGM, CACNG8, SCCPDH, GCSAML, HRH4, SLC45A3, MS4A2, SCUBE1, ABCG1, SREBF2, CCR3, REXO5, MYLIP, FCER1A, ENPP3, SLC12A3, ABCA1, ENPP2, AKAP12, CPA3, HPGDS, PLD3, SQLE, CYP11A1, ACSL6

Column: 41467_2022_35663_MOESM9_ESM.txt--Gene
Caption: genes putatively affected by TG and/or HDL-C23 and our set of 55 genes included 1**7**  Supplementary Data 7
Genes (45): IL33R, SCUBE1, CPA3, BPGM, RUNX1, IL4, SMPDL3A, SLC27A2, TNFSF11, CACNG8, ENPP2, CA8, PRSS3, SQLE, MYLIP, SREBF2, MS4A2, SLC45A3, CCNA1, CCR3, AKAP12, CYP11A1, KRT81, PLD3, GRIK5, NRIP3, EPAS1, HPGDS, TEX101, HDC, HRH4, GCSAML, ACSL6, SCCPDH, SCGB3A2, PTGER3, ABCG1, CAV2, ABCA1, FCER1A, SLC12A3, ENPP3, MS4A3, NTRK1, GATA2

Column: 41467_2022_35663_MOESM7_ESM.txt--EnsemblID
Caption: for the 906 associations found in the transcriptome-wide analysis. We used a modified Cochran’s Q-test1**5**  Supplementary Data 5
Genes (47): SCCPDH, MS4A3, ENPP3, CACNG8, IL4, SLC12A3, EPAS1, SLC45A3, IL33R, CYP11A1, SCGB3A2, ABCA1, ABCG1, BPGM, SMPDL3A, MYLIP, SLC27A2, TNFSF11, AKAP12, PRSS3, GRIK5, HDC, FCER1A, SCUBE1, PLD3, TEX101, CAV2, ACSL6, CCNA1, RUNX1, SQLE, CA8, GCSAML, MS4A2, NRIP3, NTRK1, KRT81, HRH4, SREBF2, CPA3, ENPP2, GATA2, PTGER3, LYPD6B, REXO5, CCR3, HPGDS

Column: 41467_2022_35663_MOESM7_ESM.txt--Gene
Caption: for the 906 associations found in the transcriptome-wide analysis. We used a modified Cochran’s Q-test1**5**  Supplementary Data 5
Genes (46): PRSS3, SMPDL3A, ENPP3, TNFSF11, SLC45A3, MS4A2, CYP11A1, CPA3, GATA2, NTRK1, FCER1A, LYPD6B, CA8, IL4, BPGM, SCGB3A2, HRH4, KRT81, ABCG1, HDC, CAV2, AKAP12, GCSAML, TEX101, SREBF2, NRIP3, SCUBE1, CCNA1, ENPP2, CCR3, SLC27A2, EPAS1, CACNG8, SCCPDH, IL33R, PTGER3, GRIK5, MS4A3, ABCA1, HPGDS, MYLIP, SLC12A3, PLD3, ACSL6, SQLE, RUNX1

Column: 41467_2022_35663_MOESM11_ESM.txt--EnsemblID; 41467_2022_35663_MOESM11_ESM.txt--Gene
Caption: = 6.3 × 10−5, FCER1A (P-value = 3.1 × 10−4), and RP11-13A1.1 (P-value = 2.**9**)  Supplementary Data 9
Genes (19): ACSL6, SLC12A3, IL4, SCCPDH, MS4A2, SMPDL3A, HPGDS, AKAP12, CYP11A1, RUNX1, CPA3, GATA2, NRIP3, ABCG1, IL33R, SLC27A2, FCER1A, SCGB3A2, CCR3

Column: 41467_2022_35663_MOESM3_ESM.txt--EnsemblID
Caption: with whole blood RNA-seq data from 6 cohorts participating in the BIOS consortium (Table **1**)  Supplementary Data 1
Genes (628): TNIP2, CPT1A, RBM25, SLC2A5, FCGRT, C12orf57, ZC3H12A, TMEM184B, MACROH2A1, CYB561D2, PTGS2, JAK3, KLHL21, RPL23, MARCHF3, TNIP1, LDLR, IL18, TACC1, RPS3, TRAF3, ASPNAT, PTPRO, IFI27, AHSP, ANKUB1, C5AR2, SCT, BMS1, GZMB, DDX17, ARRB1, EIF4G1, CDIP1, NARS1, ITM2B, TCOF1, INPP4B, SLC12A9, DNAJC13, BDH1, GTPBP1, SHOC2, S100A9, SMPDL3A, DICER1, PMP22, HBD, IFT27, PPM1L, SELENOT, CRYBG1, ATG13, RYR3, ERGIC2, TIFA, CLIC1, GUCY2D, JAK1, NLRC5, IP6K1, RBM33, BCL2A1, SELENOH, DPY30, RPL11, EIF4G2, RTN1, KIR3DL1, SLBP, NAB2, IFI27L2, OCIAD1, SLC6A9, RPS7, IPO7, COPS2, TIGD3, NSMCE2, ALOX12B, PRR13, KCNA5, RPS9, SGTB, CD28, MYL6, KLF5, SERP2, PDCD10, MKRN1, GTF3A, CYP11A1, PLIN4, CYP46A1, AZIN2, UBE2O, GYG1, KRT81, IGSF23, CUX2, BCL2, LCN2, RAB37, PRSS3, EVI2A, ATP5F1E, ISG20L2, RPS3A, TMPO, EAF2, KREMEN1, NDRG2, NRIP3, RPL15, SLC45A3, SRCAP, SPCS1, AP2B1, NTRK1, YES1, CDK19, MORC2, RNF10, COL13A1, TTC17, SCAP, SH3BP4, KRT5, CEBPG, CRISP3, MYSM1, SLC4A3, WDFY3, VPS9D1, RNF130, DAZAP2, PLCG1, SIT1, ZNF469, CYFIP2, RPS11, CARD6, PTGDR2, SERPINF1, FLII, KLHDC8B, SNCA, CCNC, RPL3, GIMAP2, RELL1, FAM110A, TLE3, ELOB, BTG1, ANXA3, TRRAP, PHF21A, HDC, BRD4, POLE4, NLRC4, BCAR3, ATP6V1E1, TPPP3, GLRX, RPS29, CAD, CASS4, CHD3, HGS, CHIT1, RAB7A, RPSA, UBL5, RPL35, KRT86, NBEAL2, CDC25B, LAPTM5, DGKA, HIP1R, NUP188, TLR5, BTAF1, PDLIM5, TLN1, RPLP1, RUNX1, ZDHHC2, MPZL1, DHCR7, CCNA1, SRSF5, ATP6V1B2, CD48, ATP5PF, NFE2L1, PHF5A, EPAS1, ZFAT, IL4, RHOA, TRIAP1, TALDO1, SERTAD2, PIK3AP1, RBM22, BATF, TCF3, SRP14, PTGER2, SETD1A, CREBZF, SCCPDH, ABHD13, TUG1, PROK2, RNF207, CPA3, NFKB2, MS4A2, TXNDC9, GRAMD1C, SRSF11, METRNL, CDK14, CXCR5, POLR2G, OLFM4, KIR2DL4, MCEMP1, TEX101, CARMIL2, COMMD6, KIT, PRRC2A, BIRC3, PPP4R2, CYRIA, S100A8, MRPL11, GDE1, PAN3, SEZ6L, SLC23A2, FBXL5, RPL41, PTAFR, PDK4, UGT2B11, PCED1B, FFAR2, PLD4, CACNG6, RPL9, CEACAM8, DOCK5, EEPD1, HERPUD1, LRRC36, CIB2, IL33R, SCOC, PPP1R15A, LILRA4, RABGAP1L, MIIP, STK40, CMKLR1, LY96, ABCA5, PGM2L1, FAM162A, SCLT1, ENPP3, EEF1A1, FUZ, TCN1, FNBP4, ACTR6, TNF, DHCR24, G6PC3, NKTR, PLEKHG3, TPT1, HIGD1A, TAGLN2, LIMD2, ZCCHC10, GCSAML, DNASE1L3, NRAS, TRAK2, PLD3, CNIH4, HRH4, F5, RALA, RPL6, C14orf119, PHAX, CHCHD1, ATP10D, CHPT1, PON2, ERCC1, DUSP3, KCNJ15, DEK, TRIM58, TARBP1, LMNB1, PGLS, SCUBE1, CBL, ENHO, NINJ1, DOK3, GATA2, CHD4, S100A12, RBM20, ABCG1, ITPK1, NRG1, SLC26A6, RAN, SLC12A3, INPP5A, DPEP3, TUBGCP3, SKIL, BCL6, PEX2, NMD3, PPM1J, NAA15, HEATR5A, NDUFB3, RPL4, SEMA7A, SPTAN1, ZMIZ1, HSPA8, CA8, MAPK14, COX7A2, PLEC, PNISR, YTHDC1, AP1G2, CD52, TAGAP, FAU, ZNF662, TTLL7, RPS27L, AARS1, CD3D, GOLM2, RPL30, ATP5MK, LRRC25, COX7A2L, BTLA, PLSCR1, MMP8, PTGER3, HK3, HP, MOB4, PFDN5, CD44, ALS2, MTARC2, CHMP2A, RAB10, SLC27A2, CDC37, LIMK2, DPP4, HINT1, MSMO1, EPS15L1, TIFAB, EPHB1, GLT1D1, FIS1, DYNC1H1, OAZ2, RPS21, YIPF3, COX7C, GBF1, CHMP1A, CAMP, NRCAM, P3H2, IST1, ERGIC1, CAPZA1, ASF1B, HMOX1, RAB5C, TPRG1L, MICAL1, ACAP1, SCAMP5, TIMM8B, RPLP0, EIF4A3, CISH, RELCH, ATP1A1, DHX9, SQLE, MEF2D, DDX28, NFKB1, ATP6V0B, NAA38, SYTL3, HNRNPDL, MAFF, KLHDC3, DPEP2, HSF4, RPL27, EDC4, PILRA, SCGB3A2, TMEM179B, TYROBP, CACNA2D3, CAPZA2, SLC39A8, RPL31, CACNG8, RAB11FIP1, KAT8, TMEM165, TP53INP1, ECE1, IAH1, ADM, HPGDS, DCAF6, URM1, RPS27, SNRPD2, PTPN23, ABCA13, PLEKHM1, SESN3, RPL13A, EEF2K, RPL18A, TMEM126B, FBXL8, SH2D1B, PFKFB3, NEU1, TMEM70, RAC1, PRR12, GPR84, SREBF2, MAP4K4, RPL13, ARF1, MGST2, NOTCH4, LYPD6B, RPL35A, GYPB, IL4R, MAP4, CUEDC1, CDC42EP3, TFDP1, B3GNT7, CD300LF, KCNK10, RHOG, LSR, ALOX5, METTL9, RPS18, ENPP2, INTS3, DYSF, COXFA4, MVP, TPSAB1, CD180, QPCT, RTF2, MON2, TOMM7, SNX3, COMMD8, MTMR14, PTK2B, OPLAH, NCKAP1L, PAFAH2, ANO9, TRIP12, RHBDD2, XKR8, SRPK1, CLEC4D, TRAT1, VPS26C, MYLIP, CCR3, GRIK5, ORAI3, MLLT3, CD1C, TNFSF11, RPGRIP1, CCDC14, FBP1, MS4A4E, ADAMTS1, NFYC, RSL24D1, OLR1, TMEM243, OBSL1, HAPSTR1, PLXNC1, RHBDF2, ATP5MJ, TMCC1, JARID2, CCDC88B, TEFM, LPL, PIGT, SMOC1, IGLL5, BPGM, INKA2, MYH9, DAAM2, RPS15A, CAV2, SPECC1, GRINA, SERPINB1, FCGR1A, AP3D1, GPSM3, LTB, SPAG9, MRPL13, DACT1, VSIR, MDFIC, VPS37C, MCOLN3, RASD1, RPN1, UHRF2, ABHD4, PTPRS, USP49, CYSTM1, FLT3, CD244, SSBP2, SGSM2, AIDA, ABHD5, LTF, CCNG2, ZNF618, AP5B1, SLC4A1, RPL27A, UBE2J1, FOXN3, PLXNA1, TP53INP2, CLEC10A, SERF2, FADS1, CKS2, WBP2, NCAM1, MED13L, DOCK2, ZNF655, ACSL1, CHST11, NLK, EIF4E3, REXO5, EPHA2, MS4A3, ZMIZ2, CNPY3, GNAI2, RPS10, RPL34, SLC15A4, FCER1A, PPP2R5B, RPS14, ABCA1, OSBPL1A, SRGAP3, ACSL6, MLF2, AKAP12, EEF1D, SEMA3C, POLR2K, PROC, RPS5, TNFRSF21, CORO6, SLC26A8, IRS2

Column: 41467_2022_35663_MOESM3_ESM.txt--Gene
Caption: with whole blood RNA-seq data from 6 cohorts participating in the BIOS consortium (Table **1**)  Supplementary Data 1
Genes (627): ZNF618, UBE2J1, IP6K1, SEMA7A, FLII, KIR3DL1, AP2B1, INTS3, RPL18A, FAU, TNIP2, PLXNC1, COX7C, SRP14, NCKAP1L, ABCA13, RPS3, CCNA1, RPN1, SMOC1, POLR2K, SGTB, PHAX, KAT8, CNIH4, SRGAP3, KIR2DL4, MACROH2A1, NAA38, COXFA4, IL18, MICAL1, PTPN23, EIF4E3, JAK3, COMMD6, ATP6V1B2, TARBP1, G6PC3, FBXL8, CA8, SIT1, S100A8, CORO6, LTF, EVI2A, EPHA2, ERCC1, SSBP2, CCNG2, RPL3, PCED1B, RAN, CARMIL2, SQLE, FAM110A, GYG1, OSBPL1A, DYNC1H1, SPAG9, ATP5MJ, VPS26C, KCNK10, MS4A4E, RHOA, RPLP0, ATP10D, AP1G2, WDFY3, RAB37, PAN3, P3H2, XKR8, RBM25, PLEC, CXCR5, LRRC36, SLC4A3, DYSF, CACNG6, MS4A2, RTF2, CYRIA, TMEM184B, KREMEN1, TALDO1, CARD6, CD48, PLSCR1, RELCH, COL13A1, NDRG2, FOXN3, RPS18, NAB2, ANXA3, TNF, SETD1A, TLN1, PLIN4, LTB, PDK4, NFKB1, BPGM, YES1, MYLIP, METTL9, PDLIM5, BCL2A1, BIRC3, EPS15L1, PPP2R5B, CCR3, SH2D1B, ACSL6, FLT3, SYTL3, LCN2, CAPZA1, NMD3, ZMIZ2, NLRC5, SRPK1, GIMAP2, ZNF662, PTPRO, VPS9D1, RBM33, TMEM70, FBXL5, SLC15A4, MSMO1, CDIP1, SLC26A6, CAMP, TNIP1, PROK2, ENPP3, HRH4, HIP1R, GPSM3, ERGIC2, FCGRT, NRIP3, TNFRSF21, NOTCH4, ASF1B, HPGDS, TRIAP1, RYR3, CISH, KRT5, TRAF3, RPS29, DDX28, CHIT1, CKS2, ITM2B, CDC25B, DPEP3, CHPT1, DNASE1L3, BATF, CD3D, SCUBE1, SERPINB1, RBM20, CD44, MTARC2, WBP2, BCAR3, BTLA, ABHD13, MYH9, ATG13, CUX2, FCGR1A, CDK14, NUP188, HAPSTR1, MCEMP1, ZC3H12A, RAB5C, GTF3A, CHMP1A, SLC27A2, RBM22, PFDN5, PTGDR2, RSL24D1, ELOB, NLK, TCF3, TMCC1, EIF4G1, POLR2G, PMP22, ATP6V1E1, SREBF2, MON2, AARS1, MEF2D, DEK, IL4, ACSL1, SRCAP, SLC2A5, TFDP1, SCCPDH, NINJ1, AIDA, PILRA, EEF1D, SCT, TMEM126B, NFE2L1, OLR1, AZIN2, EPAS1, CD244, NARS1, KLHDC8B, ARF1, OBSL1, ABHD5, COX7A2L, CDC37, FUZ, DCAF6, BCL6, MAP4K4, TTC17, RPL13A, CLEC4D, RPS21, RPS5, OLFM4, RPL27, RPL34, ZNF655, TEX101, TPT1, LMNB1, NFKB2, TPSAB1, OAZ2, DICER1, TIFAB, CDC42EP3, CAPZA2, MCOLN3, LYPD6B, TACC1, HSF4, NTRK1, EDC4, DUSP3, PDCD10, ACAP1, DACT1, DNAJC13, PPP1R15A, RHOG, PPM1L, RPS7, TMEM179B, SLC4A1, LPL, MLF2, POLE4, RHBDD2, IST1, SLC45A3, TIGD3, PTPRS, CCNC, MRPL11, TYROBP, ZMIZ1, DOK3, TRAK2, CHCHD1, RPS10, RPS11, MAP4, RELL1, ADM, BTAF1, GOLM2, MDFIC, GNAI2, LDLR, ORAI3, LY96, RPS9, ATP1A1, CYB561D2, CPT1A, GYPB, IGLL5, EEF2K, GUCY2D, NRAS, TTLL7, PPM1J, CD300LF, UHRF2, C5AR2, HINT1, HK3, GDE1, ERGIC1, MIIP, ECE1, GRAMD1C, KRT86, MRPL13, ATP5MK, NDUFB3, FFAR2, TP53INP2, SCGB3A2, SCAMP5, RAB10, FIS1, NKTR, ATP5F1E, RHBDF2, ANO9, CACNG8, PPP4R2, TLR5, RPL27A, GRIK5, CDK19, CPA3, FNBP4, SEMA3C, NRG1, SLC12A3, LILRA4, AP5B1, CAV2, USP49, PRRC2A, RPS14, SESN3, TCOF1, TAGAP, CRISP3, RPL23, CAD, COMMD8, PGLS, UBE2O, TUBGCP3, BRD4, SLBP, GLT1D1, TUG1, HNRNPDL, AP3D1, RAC1, DPY30, PROC, TIFA, ABCA1, CYSTM1, GATA2, GLRX, VSIR, SEZ6L, MYSM1, EEPD1, MOB4, RPL6, RPS15A, TAGLN2, RAB11FIP1, SNCA, SLC23A2, SRSF11, JARID2, SELENOH, MKRN1, PAFAH2, SERP2, ZFAT, KIT, PLEKHM1, HIGD1A, DDX17, SERF2, CCDC88B, DHCR7, EIF4A3, AKAP12, KCNA5, NCAM1, CHMP2A, CEACAM8, FAM162A, SLC6A9, RPL35, CREBZF, LSR, DPP4, ZDHHC2, SNRPD2, EEF1A1, CD1C, HMOX1, DOCK5, MS4A3, DHCR24, MED13L, PLD3, URM1, ABCG1, LIMD2, TEFM, PHF21A, PTGER3, MVP, RPS27L, PNISR, MPZL1, VPS37C, IFT27, BCL2, NEU1, PEX2, PHF5A, ISG20L2, YTHDC1, HGS, IFI27L2, RPS3A, HBD, ENHO, NSMCE2, MMP8, SNX3, PTGER2, INPP4B, MAFF, GTPBP1, KLHL21, CLIC1, KCNJ15, PLCG1, GBF1, TMPO, TMEM165, SCAP, NBEAL2, TIMM8B, LRRC25, RASD1, DHX9, IFI27, RPL41, PFKFB3, RPL35A, B3GNT7, ATP6V0B, ALOX5, PRR13, PON2, CACNA2D3, IGSF23, CASS4, CMKLR1, UBL5, CD28, TLE3, GPR84, TPPP3, PIGT, DGKA, CYFIP2, ITPK1, MLLT3, DAAM2, ABHD4, LAPTM5, PTAFR, NLRC4, RPL11, TMEM243, TRIM58, EAF2, MGST2, HDC, ACTR6, TNFSF11, KLHDC3, MTMR14, TP53INP1, HP, ZCCHC10, RNF130, IL33R, DOCK2, RPS27, ANKUB1, NRCAM, HEATR5A, IAH1, CD52, SRSF5, TRRAP, PRSS3, CYP11A1, RPLP1, PGM2L1, EPHB1, RPL9, CBL, BTG1, TPRG1L, UGT2B11, ENPP2, ABCA5, PLXNA1, TRAT1, FADS1, EIF4G2, CLEC10A, PLEKHG3, PTK2B, FBP1, SERPINF1, CEBPG, ZNF469, OCIAD1, ASPNAT, SPTAN1, SPCS1, NFYC, STK40, IPO7, METRNL, NAA15, SCOC, RPL4, SLC26A8, S100A9, CD180, CIB2, RPSA, COX7A2, INPP5A, CCDC14, SH3BP4, MARCHF3, CHST11, GCSAML, GRINA, C12orf57, BMS1, HERPUD1, RNF10, SLC39A8, MORC2, SMPDL3A, HSPA8, C14orf119, RPL15, ADAMTS1, LIMK2, OPLAH, RPL31, ALOX12B, PIK3AP1, IRS2, SGSM2, RABGAP1L, MAPK14, DPEP2, ATP5PF, SLC12A9, IL4R, YIPF3, TOMM7, TCN1, PTGS2, ALS2, KRT81, RPGRIP1, CNPY3, PLD4, RNF207, TRIP12, F5, RAB7A, JAK1, CYP46A1, MYL6, GZMB, CHD3, ARRB1, SPECC1, S100A12, RTN1, DAZAP2, AHSP, RALA, SELENOT, PRR12, SCLT1, SERTAD2, INKA2, TXNDC9, RPL13, BDH1, SHOC2, CUEDC1, FCER1A, SKIL, KLF5, COPS2, RUNX1, CHD4, QPCT, PRRC2B, RPL30
